Paper: PMC13784594
Source: Rummagene, which extracts columns of genes from supplementary tables. Genes are given as human symbols even where the study used another organism, and not in the table's order.

Column: pone.0362473.s018.csv--Gene
Genes (892): ABCA1, ABCB1, ABCC1, ABCD2, ABCG1, ABCG2, ABCG5, ABCG8, ABL1, ABL2, ACACA, ACADL, ACADM, ACADVL, ACHE, ACLY, ACO2, ADAM10, ADAM17, ADAMTS1, ADAMTS10, ADAMTS12, ADAMTS13, ADAMTS14, ADAMTS15, ADAMTS18, ADAMTS19, ADAMTS20, ADAMTS4, ADAMTS5, ADAMTS9, ADH5, ADK, ADORA1, ADRB2, AGPAT1, AGPAT2, AHCY, AHR, AKR1B1, AKR1B10, AKT1, AKT2, ALDH1A1, ALDH2, ALDOA, ALDOB, ALDOC, ALOX12, ALOX15, ALOX15B, ALOX5, ALPG, ALPI, ALPL, ANGPT1, ANGPT2, ANPEP, ANTXR2, ANXA5, APAF1, APOBEC3F, APOBEC3G, APP, AR, ARNT, ASNS, ATAD5, ATF2, ATF3, ATF4, ATF6, ATF6B, ATG10, ATG101, ATG12, ATG13, ATG14, ATG16L1, ATG16L2, ATG3, ATG4A, ATG4B, ATG4C, ATG4D, ATG5, ATG7, ATG9A, ATG9B, ATP2A2, ATP2A3, ATXN2, AURKA, AZGP1, BACE1, BACH1, BACH2, BAD, BAK1, BAX, BAZ2B, BBC3, BCHE, BCL2, BCL2A1, BCL2L1, BCL2L11, BCL2L2, BECN1, BID, BIK, BIRC2, BIRC3, BIRC5, BMP7, BNIP3, BNIP3L, BRAF, BRCA1, BST1, C1S, CA1, CA12, CA13, CA14, CA2, CA3, CA4, CA5A, CA5B, CA6, CA7, CA9, CAMK1D, CAMK1G, CAMK2A, CAMK2B, CAMK2D, CAMK2G, CAMK4, CAMKK2, CASP1, CASP10, CASP2, CASP3, CASP6, CASP7, CASP8, CASP9, CAT, CBR1, CCL11, CCL17, CCL2, CCL20, CCL22, CCL25, CCL26, CCL3, CCL4, CCL5, CCL7, CCL8, CCNA1, CCNA2, CCNB1, CCNB2, CCND1, CCND2, CCND3, CCNE1, CCNE2, CCR1, CCR10, CCR2, CCR3, CCR4, CCR5, CCR6, CCR7, CCR8, CCR9, CD1A, CD209, CD36, CDC42, CDK1, CDK12, CDK13, CDK14, CDK16, CDK17, CDK18, CDK19, CDK2, CDK20, CDK4, CDK6, CDK7, CDK9, CDKL1, CDKN1A, CDKN1B, CDKN2A, CDKN2B, CDKN2C, CDKN2D, CEBPA, CEBPB, CES2, CHEK1, CHEK2, CHUK, CISD1, CLK1, CLK2, CLK3, CLK4, CMA1, CPT1A, CPT1B, CPT2, CREB1, CREB3, CREB5, CREBBP, CS, CSK, CSNK1D, CSNK1G1, CSNK1G2, CSNK1G3, CTNNB1, CTSG, CXCL1, CXCL10, CXCL11, CXCL12, CXCL13, CXCL16, CXCL2, CXCL3, CXCL5, CXCL6, CXCL8, CXCL9, CXCR1, CXCR2, CXCR3, CXCR4, CXCR5, CXCR6, CYP19A1, CYP1A1, CYP1A2, CYP1B1, CYP21A2, CYP2B6, CYP2C19, CYP2C9, CYP2D6, CYP3A4, DAPK3, DCK, DDIT3, DGAT1, DGAT2, DHCR24, DHCR7, DHFR, DIABLO, DLD, DLST, DMPK, DNAJB1, DNAJB2, DNAJB9, DNMT1, DNMT3B, DPEP1, DPP4, DUT, DYRK1A, DYRK1B, DYRK2, DYRK3, DYRK4, E2F1, E2F2, E2F3, E2F4, E2F5, E2F6, E2F7, E2F8, EGFR, EGLN1, EGLN2, EGLN3, EHMT2, EIF2AK2, EIF2AK3, EIF2AK4, EIF4A1, EIF4A2, EIF4E, EIF4EBP1, EIF4G1, EIF4G2, ELANE, ELOVL6, ENO1, ENO2, ENO3, EP300, EPAS1, EPHA2, EPHB4, EPHX2, ERBB2, ERBB3, ERBB4, ERG, ERN1, ESR1, ESR2, F3, FABP4, FABP5, FABP6, FAS, FASLG, FASN, FDFT1, FDPS, FEN1, FGF1, FGF10, FGF2, FGF7, FGF8, FGFR1, FGFR2, FGFR3, FGFR4, FH, FLT1, FLT4, FNTA, FOLH1, FOS, FOSB, FOSL1, FOSL2, FOXO1, FOXO3, FOXO4, FOXO6, FUNDC1, FYN, G6PD, GAA, GALE, GAPDH, GBA1, GCLC, GCLM, GLO1, GLS, GLS2, GLUD1, GMNN, GNAS, GOT1, GOT2, GPAM, GPBAR1, GPI, GPX1, GPX2, GPX3, GPX4, GPX7, GPX8, GRB2, GSK3B, GSR, GSS, GSTA1, GSTA2, GSTA3, GSTA4, GSTM1, GSTM2, GSTM3, GSTM4, GSTM5, GSTO1, GSTP1, GSTT1, GSTT2, HADHA, HADHB, HBB, HCK, HDAC1, HDAC10, HDAC11, HDAC2, HDAC3, HDAC4, HDAC5, HDAC6, HDAC7, HDAC8, HDAC9, HGF, HIF1A, HINT1, HK1, HK2, HK3, HMGCR, HMGCS1, HMOX1, HMOX2, HPGD, HRH3, HSD11B1, HSD11B2, HSD17B1, HSD17B10, HSD17B2, HSD17B3, HSP90AA1, HSP90AB1, HSPA1A, HSPA1B, HSPA5, HSPA8, HSPB1, HSPD1, HSPE1, HTR1A, HTR2C, HTT, IAPP, ICAM1, IDH1, IDH2, IDH3A, IDH3B, IDH3G, IFNA1, IFNAR1, IFNAR2, IFNB1, IFNG, IFNGR1, IFNGR2, IGF1, IGF1R, IGF2, IKBKB, IKBKG, IL10, IL11, IL12A, IL12B, IL13, IL15, IL17A, IL18, IL1A, IL1B, IL2, IL21, IL22, IL23A, IL24, IL25, IL27, IL31, IL32, IL33, IL34, IL36A, IL36B, IL36G, IL4, IL5, IL6, IL7, INSIG1, INSIG2, INSR, IRF1, IRF3, IRF7, IRF8, IRF9, IRS1, IRS2, ISG20, ITGA10, ITGA4, ITGA5, ITGA6, ITGA9, ITGAM, ITGAV, ITGB1, ITGB2, ITGB3, JAK1, JAK2, JAK3, JUN, JUNB, JUND, KAT5, KCNH2, KDM1A, KDM4A, KDM4E, KDR, KEAP1, KIF11, KIT, KLF4, KLF5, KMT2A, LCK, LCN2, LDHA, LDHB, LDLR, LIPE, LITAF, LMNA, LPIN1, LPL, LY96, LYN, MAFF, MAFG, MAFK, MAOA, MAOB, MAP1LC3B, MAP2K1, MAP2K2, MAP2K3, MAP2K4, MAP2K6, MAP3K5, MAPK1, MAPK10, MAPK11, MAPK12, MAPK13, MAPK14, MAPK15, MAPK3, MAPK8, MAPK9, MAPKAPK2, MAPKAPK3, MAPT, MAX, MBNL1, MCL1, MDH1, MDH2, MDM2, MDM4, MET, MIF, MMP1, MMP10, MMP11, MMP12, MMP13, MMP14, MMP15, MMP16, MMP17, MMP19, MMP2, MMP24, MMP25, MMP3, MMP7, MMP8, MMP9, MPO, MTNR1A, MTOR, MVD, MVK, MXD1, MXD3, MYC, MYD88, NAXD, NEK2, NEK6, NFE2L2, NFKB1, NFKB2, NFKBIA, NFKBIB, NFKBIE, NFKBIZ, NLRP3, NOS2, NOS3, NPSR1, NQO1, NQO2, NR1H2, NR1H3, NR1H4, NR1I2, NR3C1, NR3C2, NRF1, OAT, OGDH, OXSR1, PADI4, PAK1, PAK4, PAK5, PAK6, PARP1, PARP10, PARP12, PARP14, PARP15, PARP2, PARP3, PARP4, PARP9, PDE4B, PDE4D, PDE5A, PDGFA, PDGFB, PDGFC, PDGFD, PDGFRA, PDGFRB, PDHA1, PDHB, PDK1, PDK2, PDK3, PDK4, PDPK1, PFKFB2, PFKFB3, PFKFB4, PFKM, PFKP, PGAM1, PGK1, PIK3CA, PIK3CB, PIK3CD, PIK3CG, PIK3R1, PIK3R2, PIK3R3, PIK3R5, PIM1, PIM2, PIM3, PIMREG, PIN1, PINK1, PKM, PLIN1, PLIN2, PLK1, PLK4, PMAIP1, PNPLA2, POLB, POLI, POLK, PPARA, PPARD, PPARG, PPARGC1A, PPP1R15A, PPP1R15B, PRDX1, PRDX2, PRDX3, PRDX4, PRDX5, PRDX6, PRKAA1, PRKAA2, PRKAB1, PRKAB2, PRKACA, PRKAG1, PRKAG2, PRKAG3, PRKCA, PRKCB, PRKCD, PRKCE, PRKCG, PRKCH, PRKCQ, PRKCZ, PRKN, PRMT1, PSMB5, PTEN, PTGES, PTGS1, PTGS2, PTK2, PTPN1, RAB5A, RAC1, RAPGEF4, RARA, RARB, RARG, RB1, RBBP4, REL, RELA, RELB, RHEB, RIOK2, RORC, RPS6KA3, RPS6KB1, RPS6KB2, RPTOR, RXRA, SCARB1, SCD, SDHA, SDHB, SDHC, SDHD, SELE, SELP, SERPINA1, SETD7, SGPL1, SHBG, SHC1, SIRT1, SIRT2, SIRT3, SIRT4, SIRT5, SIRT6, SIRT7, SLC10A1, SLC16A1, SLC16A3, SLC2A1, SLC2A3, SLC2A9, SLC3A2, SLC7A11, SLC7A5, SLCO1B1, SLCO1B3, SMAD2, SMAD3, SNCA, SOCS1, SOCS2, SOCS3, SOCS4, SOCS5, SOCS6, SOCS7, SOD1, SOD2, SOD3, SOS1, SP1, SP3, SQLE, SQSTM1, SRC, SREBF1, SREBF2, STAT1, STAT2, STAT3, STAT5A, STAT5B, STAT6, STK10, STK16, STK17A, STK25, STK26, STK38, STK4, SULT1E1, TARDBP, TDP1, TEK, TERT, TFAM, TGFB1, TGFB2, TGFB3, TGFBR1, TGFBR2, TGM3, THRB, TICAM1, TICAM2, TIMP1, TIMP2, TIMP3, TIMP4, TLR10, TLR2, TLR3, TLR4, TLR5, TLR7, TLR8, TLR9, TNF, TNFRSF10A, TNFRSF10B, TNFRSF10C, TNFRSF10D, TNFRSF1A, TNFRSF1B, TOP1, TOP2A, TP53, TPH1, TRAF1, TRAF2, TRAF3, TRAF4, TRAF5, TRAF6, TSC1, TSC2, TSG101, TSHR, TST, TTR, TUBB1, TXN, TXN2, TXNRD1, TXNRD2, TXNRD3, TYK2, TYR, TYRP1, ULK1, ULK2, USP1, USP2, VCAM1, VDR, VEGFA, VEGFB, VEGFC, VEGFD, VHL, VLDLR, VRK1, VRK2, VRK3, WEE1, XBP1, XDH, XIAP, YES1, ZAP70

Column: pone.0362473.s021.csv--Gene
Genes (78): ABCA3, ACTR3C, AMBRA1, ANKRD52, APOBEC3B, ARRDC3, ATAD3A, ATAD3B, ATAD3C, ATF4, BAP1, BEST1, BRAF, CADM1, CASP8, CDCP1, CIMIP1, CT83, CYP2A6, DOK1, DOK2, DOK3, EGFR, ELANE, EPCAM, ERBB2, ERCC6, FASLG, FOXA1, HMOX1, HYAL2, IRF1, IRS1, KLHDC8B, KRAS, MAP3K2, MAP3K8, MAX, MDK, MMD, MUC5B, MYC, MYD88, NAPSA, NDUFAF6, NFKB1, NFS1, NKX2-1, PIK3CA, PPP2R1B, PRDM10, PRKN, PRSS36, RAD9A, RASSF1, RB1, SACK1A, SAMD14, SEPHS1, SEPHS2, SFTPA1, SFTPA2, SLC67A1, SMARCA4, SMYD3, STING1, STK11, TLCD3A, TMX1, TP53, TSPYL5, TXNRD1, VCX3A, VIM, XAGE1B, XPC, ZEB1, ZNF692

Column: pone.0362473.s022.csv--Gene; pone.0362473.s023.csv--Gene
Genes (325): ABCA1, ABCB1, ABCG1, ABCG2, ABL1, ACADM, ACLY, ADAMTS12, ADRB2, AHR, AKR1B10, AKT1, AKT2, ALDH1A1, ALDH2, ALDOA, ALDOC, ALOX15, ALOX15B, ALOX5, AR, ASNS, ATF2, ATF3, ATF4, ATG12, ATG5, ATP2A2, BAK1, BAX, BCL2, BCL2A1, BCL2L1, BECN1, BIRC2, BIRC3, BIRC5, BMP7, BRCA1, CA12, CA4, CA9, CASP1, CASP3, CASP8, CAT, CCL17, CCL2, CCL4, CCL5, CCNA2, CCNB1, CCNB2, CCND1, CCND2, CCND3, CCNE1, CCNE2, CCR2, CCR4, CCR5, CD36, CDK1, CDK2, CDK4, CDK6, CDKN1A, CDKN1B, CDKN2A, CDKN2B, CISD1, CPT1A, CREB1, CREBBP, CTNNB1, CXCL1, CXCL10, CXCL12, CXCL8, CXCR1, CXCR2, CXCR4, CYP2C19, CYP2C9, CYP2D6, CYP3A4, DLD, DNMT1, DNMT3B, DPP4, DYRK2, E2F1, E2F2, E2F3, E2F7, E2F8, EGFR, EGLN1, EHMT2, EIF4A2, EIF4EBP1, ELANE, ELOVL6, ENO1, ENO2, EP300, EPHA2, ERBB2, ERBB3, ERBB4, ERN1, ESR1, ESR2, FABP4, FABP5, FAS, FASLG, FASN, FEN1, FGF10, FGF2, FGF8, FGFR1, FGFR3, FH, FOS, FOSL1, FOXO3, FYN, G6PD, GCLC, GLO1, GLS2, GPX2, GPX4, GPX8, GRB2, GSK3B, GSTA1, GSTP1, HBB, HDAC1, HDAC2, HDAC4, HDAC5, HDAC7, HGF, HIF1A, HK2, HMGCR, HMOX1, HSPA1B, HSPA5, HSPB1, HSPD1, IAPP, ICAM1, IDH1, IDH2, IFNAR2, IFNG, IGF1, IGF1R, IGF2, IL10, IL12A, IL17A, IL18, IL1A, IL1B, IL2, IL4, IL6, IRF9, IRS1, IRS2, ITGA5, ITGB1, ITGB3, JAK1, JAK2, JUN, KDM1A, KDR, KEAP1, KIF11, KLF4, KLF5, LDHA, LDHB, LDLR, LPIN1, LPL, LYN, MAOB, MAP1LC3B, MAP2K1, MAP3K5, MAPK1, MAPK11, MAPK13, MAPK14, MAPK3, MAPK8, MCL1, MDM2, MET, MIF, MMP1, MMP12, MMP13, MMP14, MMP2, MMP7, MMP9, MPO, MTOR, MYC, MYD88, NEK2, NFE2L2, NFKB1, NLRP3, NOS3, NQO1, NR3C1, PAK1, PAK6, PARP1, PDE4B, PDE4D, PDGFRB, PDHA1, PDPK1, PFKM, PGK1, PIK3CA, PIK3CB, PIK3CG, PIK3R1, PIK3R2, PINK1, PKM, PLK1, PLK4, PPARG, PPARGC1A, PRDX1, PRDX2, PRDX6, PRKAA1, PRKAA2, PRKCA, PRKCB, PRKCD, PRKN, PSMB5, PTEN, PTGES, PTGS2, PTPN1, RAB5A, RAC1, RARA, RB1, REL, RELA, RPS6KB1, RPTOR, RXRA, SCD, SDHA, SDHB, SHC1, SIRT1, SIRT2, SIRT6, SLC2A1, SLC2A3, SLC2A9, SLC3A2, SLC7A11, SLC7A5, SLCO1B3, SMAD2, SMAD3, SNCA, SOCS2, SOCS3, SOD1, SOD3, SOS1, SP1, SP3, SQSTM1, SRC, STAT1, STAT3, TEK, TERT, TFAM, TGFB1, TGFB2, TGFBR1, TGFBR2, TGM3, TIMP1, TIMP3, TLR4, TLR9, TNFRSF10B, TOP1, TOP2A, TP53, TRAF2, TRAF3, TSC2, TXN, TXNRD1, VEGFA, VHL, VRK1, WEE1, XBP1, XDH

Column: pone.0362473.s025.csv--Gene
Genes (6): IL1A, IL1B, IL6, MMP1, MMP9, TLR4

Column: pone.0362473.s034.csv--Checkpoint_Gene
Genes (7): CD274, CTLA4, HAVCR2, IDO1, LAG3, PDCD1, TIGIT

Column: pone.0362473.s035.csv--Gene
Genes (48): ACTL6A, ACTR3, ADAMTS4, ADGRG3, AP2M1, ARF4, ATP1B3, BZW1, CARS1, CD300E, COXFA4L3, CXCL8, EIF2S2, FBXO45, FNDC4, FOSL1, GPN1, GTF2E2, HCCS, IL11, IL15RA, JPT1, KNSTRN, LRRC59, MAGOHB, MOCOS, MRPL47, NTMT1, PDCD10, PFKP, PLAUR, PLIN3, PNP, RAD51, RELB, RFLNA, RHOA, RNF19B, SEMA7A, SLC39A14, SPHK1, SPRED3, STEAP1, TMEM41A, TNFAIP6, TPM4, TYMP, ZFAND2A

Column: pone.0362473.s036.csv--Gene
Genes (41): ADCY5, ADGRV1, ATP13A4, C14orf93, C17orf113, CACHD1, CCDC30, DAPK2, DISP1, ENPP5, ESRRG, FREM2, GALNT16, GPC3, IGSF9B, KCTD7, KIAA0319L, LIFR, LRIG1, LRRC31, MASP2, MYBPHL, MYLK4, NEK8, NRXN3, OBSCN, PPFIBP2, PTCH1, PTGDR2, PTRH1, RIC3, RXRG, SLC46A1, SOX6, SZT2, TAPT1, USP51, ZNF182, ZNF608, ZNF704, ZNF737

Column: pone.0362473.s037.csv--Gene
Genes (41): ADI1, AGER, AMBP, BTNL9, C1orf210, COX16, CXADR, DCAF8, DDAH1, DLG3, DSTN, DYNC2LI1, ENTREP1, ETAA1, ETFDH, FHDC1, GALE, GCAT, HADH, INMT, KIF12, KLC4, LURAP1L, MECOM, NT5DC1, NUDT12, RAP1GAP, SCMH1, SCP2, SENP8, SH3BGRL2, SLC5A9, SOSTDC1, SPRY2, SSTR1, STX19, THAP9, TMA7, TMEM125, TSTD1, VSIG2

Column: pone.0362473.s038.csv--Gene; pone.0362473.s039.csv--Gene
Genes (50): ADAMDEC1, ADGRE2, AGAP2, ALDH1L2, ALPK2, CALHM6, CCN4, CD300E, CHST11, CLEC4E, CTSK, FOXP3, GBP1, GBP5, GFPT2, GJD3, GLDC, GPR84, GRIP2, HAPLN3, HS3ST3B1, HSD11B1, IL12RB1, IL18BP, IL21R, IL4I1, ITGAX, JAK3, KLHDC7B, KLHL6, LILRB1, LILRB2, LILRB4, MCHR1, MMP12, NCF1, PDCD1LG2, POU2F2, PTPN7, SHOX2, SIGLEC10, SIGLEC15, SLAMF8, SLC15A3, SLC2A5, SPATC1, TRPA1, VCAM1, ZBP1, ZBTB32
